Paper: PMC12192969
Gene lists read by software from the paper's tables and supplementary files (Rummagene). Names were converted to human gene symbols, whatever the organism studied; row order is not kept.

Column: ijms-26-05590.nxml-Table_6-Gene
Genes (5): EGR1, MMP11, ADAMTS5, SCARA5, CAVIN2
